Source: Rummagene, which extracts columns of genes from supplementary tables. Genes are given as human symbols even where the study used another organism, and not in the table's order.

Genes (138): VIM, RUVBL2, PPM1F, SPRED2, TAF9B, GPR149, BLMH, HBD, HSPA12B, MYH13, PARP1, TARS3, ALB, MEGF6, PIP, ECE2, LRP1, RGS3, ABCA4, CACNA1A, S100A9, GPC4, KPRP, EIF4A1, FAM81A, DCD, S100A7, MKI67, HOXA1, LGALS7, CAT, SPDL1, CST6, LMNA, PLXNC1, DDX47, FEN1, RPL4, PKP1, HRNR, YBX1, CDSN, KIAA1671, ARG1, HNRNPH1, S100A8, CRYAB, NFIB, CALML5, C3, MAP9, CSNK1D, H1-5, UTS2, BRCA1, DDX5, SLC6A9, AZGP1, HBB, GAPDH, SERPINB12, TLN1, EIF4A3, RIOK2, SERPINH1, LRIT1, INTS2, STPG2, ARHGEF12, NCOA5, POLR1E, XRCC5, ACTL6A, SBSN, WRN, EEF1G, DSP, ARMC2, TOX4, DSC1, DSG1, ABCA6, SNRNP35, TG, FLG2, DST, DMKN, H4C1, HNRNPF, LIG3, MRE11, RBM39, TTLL11, GLIS3, OR56A3, CSTF1, ENO3, TEX14, SEPTIN11, KCNK2, AHI1, CACNA1S, HAL, DAZAP1, ANKRD26, XRCC1, RBM14, POF1B, HNRNPK, MDC1, ANXA2, KPNB1, RCC1, USP15, CASP14, ZNF426, GSDME, FLG, CTSD, ACTR3, SF3B4, DRC1, LYZ, CELF1, FABP5, XRCC6, LTF, JUP, ACAD8, PNLIPRP3, CD302, HBA1, SEPTIN7, BAHCC1, KPLCE, TRIP10, CSTA, STXBP2
Column: mmc2.xlsx-Peptide_identification-Unnamed_8

Genes (106): DDX47, USP15, GPR149, CDSN, ZNF426, NFIB, DSG1, BAHCC1, YBX1, S100A9, FABP5, TOX4, INTS2, KIAA1671, FLG, BLMH, LIG3, HPS1, ARMC2, SPRED2, ARG1, CSNK1D, S100A8, EIF4A3, KCNK2, FEN1, ACAD8, HNRNPK, NCOA5, VIM, DSP, ABCA6, HAL, TG, EEF1G, GPC4, KPNB1, CACNA1A, HRNR, TAF9B, PNLIPRP3, CALML5, FLG2, SLC6A9, DMKN, XRCC5, TEX14, ACTR3, JUP, WRN, LRIT1, SERPINB12, LTF, SPDL1, H4C1, RIOK2, DSC1, HOXA1, CAPN3, SBSN, FAM81A, TLN1, SNRNP35, CD302, MYH13, LRP1, HSPA12B, PLXNC1, MKI67, CSTA, PKP1, MRE11, STPG2, TTLL11, RBM14, HNRNPF, CST6, ABCA4, OR56A3, ENO3, H1-5, POLR1E, DYTN, PARP1, KPLCE, LGALS7, UTS2, PPM1F, TARS3, GAPDH, CASP14, CAT, XRCC6, DCD, AZGP1, GLIS3, GSDME, SF3B4, CACNA1S, LYZ, POF1B, ARHGEF12, KPRP, RCC1, PIP, XRCC1
Column: mmc2.xlsx-Protein_identification-Unnamed_3

Paper: PMC12804135
